Source: Rummagene, which extracts columns of genes from supplementary tables. Genes are given as human symbols even where the study used another organism, and not in the table's order.

Genes (10): COXFA4 DEK HDGF MYC PARP1 PBX1 SPHK2 SUV39H2 YAP1 ZMYM1
Column: fonc-14-1483435.nxml-Table_2-Downstream_genes_of_METTL3

Paper: PMC11638058
